Paper: PMC4058709
Source: Rummagene, which extracts columns of genes from supplementary tables. Genes are given as human symbols even where the study used another organism, and not in the table's order.

Column: fphar-05-00141.nxml--Unnamed_0
Caption: this study regarding the phenotype of lung fibrocytes and leucocytes are summarized in Table **2**  Phenotypic differences among fibrocytes and between fibrocytes and leucocytesCD45ProCXCR4CCR5HSP47CD44
Genes (5): CD44, CCR5, PTPRC, CXCR4, SERPINH1
